Paper: PMC9805260
Gene lists read by software from the paper's tables and supplementary files (Rummagene). Names were converted to human gene symbols, whatever the organism studied; row order is not kept.

Column: 12935_2022_2838_MOESM1_ESM.docx-0-Gene_symbol
Caption: RNA was extracted from RNAi-treated Cont, T2-KD, CRISPR/Cas9 TIMP-2 edited gRNA**1**  Additional file 1: Figure S1. siRNA suppression of TIMP-2 in the OVCAR5 cell line. Diagram showing the location of single siRNA duplexes A, B, C in the TIMP-2 gene. Figure S2. CRISPR/Cas9 editing of the TIMP-2 gene in the OVCAR5 cell line. A Diagram showing the configuration of TIMP-2 CRISPR/Cas9 plasmid. The TIMP-2 linear donor plasmid is ~ 2.74 kb and incorporates the donor GFP and puromycin (under the EF1a promoter). The transfection involves integration of Cas9/gRNA and the linear donor plasmid (GFP and puromycin) genes into cells. The Cas9 targets the TIMP-2 gene in exon1, guided by two gRNA sequences [the gRNA1 (yellow) and gRNA2 (pink)]. The donor genes can be inserted in the cells by transcription in the forward or reverse directions. In both situations, interruption of TIMP-2 expression coinciding with puromycin resistance and GFP expression should occur. (Figure adapted from https://www.origene.com/catalog/gene-expression/knockout-kits-crispr/kn409796/timp2-human-gene-knockout-kit-crispr). B Puromycin “death” curve in the OVCAR5 cell line. The OVCAR5 cell line was incubated with puromycin concentrations ranging from 0 to 320 µg/mL followed by an MTT assay of OVCAR5 cells after 48 h. The concentration of 3 µg/mL (indicated by red arrow) was used for puromycin selection. Values are mean ± SEM and graph is representative of three experiments done in triplicate. C CRISPR transfected OVCAR5 cells after puromycin selection and GFP sorting. OVCAR5 cells were transfected with CRISPR/Cas9 vectors plus the donor plasmid containing puromycin and GFP genes. After puromycin selection, cells were GFP sorted and visualized under a confocal microscope. After a second GFP sorting, GFP fluorescence was only seen in gRNA2 cells but not in gRNA1 cells. 20× magnification; scale bar 1000 µM. D MTT assay of OVCAR5 TIMP-2 CRISPR/Cas9 transfected and Control cells. After 48 h of incubation the concentration of puromycin that killed 50% of cells was determined (IC50 values). Values are mean ± SEM and the graph is representative of three experiments done in triplicate. Figure S3. Expression of cellular TIMP-2 and corresponding GAPDH by Western blot. Representative full image of a Western blot of TIMP-2 and GAPDH proteins on the cell lysates of parental, CRISPR/Cas9 treated control, gRNA1 and gRNA2 cell lines. Figure S4. Quantification of EdU stained OVCAR5 parental, CRISPR control, and TIMP-2 knocked down gRNA2 and gRNA1 cells. The cells were stained with EdU and propidium iodide (PI) as described in “Methods”. A Flow cytometer representation of percentage of EdU stained cells in S-phase of the cycle for CRISPR transfected cell lines. B Flow cytometer representation of negative controls used to calculate the percentage of EdU stained cells in S-phase of the cycle for the OVCAR5 parental cell line. Red rectangles indicate the areas analysed for EdU positive cells. Table S1. Prime [...]
Genes (10): CDC25A, CDC25B, CDC25C, KRT14, MMP2, SNAI1, TIMP1, TIMP3, TWIST1, VIM
